Paper: PMC11070483
Gene lists read by software from the paper's tables and supplementary files (Rummagene). Names were converted to human gene symbols, whatever the organism studied; row order is not kept.

Column: fmolb-11-1384214.nxml-TABLE_1-Symbol
Genes (14): FLNB, FLT1, FSTL3, HTRA4, LEP, MYO7B, PNCK, PPP1R1C, RARRES1, SASH1, SLC6A8, SPAG4, TBC1D26, TMEM45A

Column: fmolb-11-1384214.nxml-TABLE_2-Symbol
Genes (17): C12orf75, CCDC183, CLDN9, CST6, ENG, FSTL3, HEXB, HTRA4, MFAP5, MYO7B, NTRK2, PNCK, PROCR, QPCT, SASH1, SLAMF1, YPEL4

Column: fmolb-11-1384214.nxml-TABLE_3-Hub_gene
Genes (15): CGA, CYBB, ENG, FGF10, FGF7, GAPDH, GPX3, KIT, MME, MPO, P4HA1, PF4, PTGS2, SPP1, THBS1

Column: Table1.XLSX-S1_Table-Unnamed_7
Genes (251): ABCA12, ABHD12B, ACAN, ADORA2A, AFAP1, AK4, ANG, ANKRD37, AQP1, ARHGAP45, ARL14EPL, ARMH4, ARMS2, ARNT2, ARRDC3, ART5, ASPHD2, ASTN1, BCL6, BHLHE40, BIN2, BTNL9, C12orf75, CA1, CATSPERB, CBY2, CCDC178, CCNB3, CDH6, CFAP96, CGA, CGB1, CGB2, CGB3, CGB5, CGB7, CGB8, CHI3L2, CLC, CLDN1, CLDN16, CLDN6, CLEC4G, CLEC4M, CLNK, CLTCL1, CNTN6, COL17A1, COL27A1, CORO2A, CP, CPXM2, CRACD, CRP, CRYBB3, CRYGN, CST6, CXCL10, CYP26A1, CYP2J2, DGKK, DIO2, DNAH11, DRC9, DUSP1, EGLN3, ENG, ERO1A, ERRFI1, FABP4, FAM178B, FAM3B, FAM47E-STBD1, FER1L5, FLNB, FLT1, FRZB, FSTL3, FUT9, GABRB1, GAPDH, GAST, GBA1, GPIHBP1, GPR146, GPR155, GPR32, GPT2, GPX3, GREM2, GUCA2A, HBE1, HCAR2, HEXB, HILPDA, HK2, HMCN2, HTRA1, HTRA4, IGFL2, IGSF8, IL2RA, IL33R, IL5, INHA, INHBA, ITIH3, ITPRID1, JPH2, KCNE1, KCNK17, KCTD4, KEL, KIAA1671, KIT, KRT15, KYAT1, L1CAM, LAIR2, LDHA, LEP, LHB, LOC102723475, LOC102723996, LRIG3, LRRC63, LRRN3, LTF, MAOB, MAPK8IP2, MICAL3, MME, MMP9, MS4A15, MTNR1B, MUC4, MXRA5, MYO1A, MYO3B, MYO7B, NDRG1, NECTIN4, NEK11, NMNAT2, NNAT, NOX4, NPFFR2, NPNT, NPR3, NR4A3, NRIP1, NTF4, NTRK2, OGN, OPRK1, OR51B5, OR9A2, P4HA1, PADI1, PAPPA2, PDE7B, PDZD7, PHYHIP, PKD1L2, PLAC8, PLD5, PLEKHA2, PLIN2, PLPPR4, PLXDC1, PLXDC2, PNCK, POTEC, POU2AF3, PPP1R1C, PPP1R3G, PRKD3, PROCR, PRRG3, PTGS2, PTPRQ, QPCT, RALYL, RARRES1, RASAL1, RASD1, RASEF, RDH13, RGS16, RNASE11, RNF223, RS1, SASH1, SCD, SCN4B, SDK2, SELE, SERPINB10, SFXN3, SGPP2, SH3BP5, SH3PXD2A, SHC3, SIGLEC6, SLAMF1, SLC2A14, SLC38A3, SLC44A3, SLC4A11, SLC6A17, SLC6A8, SLCO2A1, SLCO4A1, SLCO5A1, SMKR1, SOFU1, SPAG4, SPP1, STBD1, SYNPO2L, TARP, TBC1D26, TBC1D28, TCEAL5, TCL1B, TENM4, TET3, TIMP3, TLCD5, TMEM45A, TMPRSS11F, TMPRSS2, TNC, TNNT1, TNR, TPBG, TPPP, TREM1, TRIL, TRPV5, TSPO2, TXK, VEGFA, VIT, VSIG10L, VWA5B1, VWCE, WDR86, ZNF114, ZNF215, ZNF385B

Column: Table1.XLSX-S2_Table-Unnamed_7
Genes (584): ABCA6, ABCA8, ABCA9, ABTB3, ACKR1, ACKR2, ACTC1, ADAM12, ADAMDEC1, ADAMTSL1, ADH1A, ADH1B, ADORA2A, ADRB3, ADTRP, AFAP1, AHNAK2, ALDH1A1, ALPG, ALPI, ALPK3, ALPP, AMZ1, ANG, ANKRD24, ANKRD37, ANO9, ANPEP, ANXA4, AOC1, AP3B2, APLN, AQP1, ARHGAP45, ARMH4, ARMS2, ARNT2, ART5, ASB2, ASB4, ASCL2, ASPHD2, ATP2C2, ATRNL1, BCL6, BCO2, BEND4, BHLHE40, BICC1, BIRC7, BMP2, BNIPL, BTBD16, BTNL9, C10orf90, C12orf75, C1QTNF12, C2CD4B, C2CD4C, C5orf46, C6, C7, CA1, CA12, CACNA1D, CADM3, CALHM3, CALHM4, CALM1, CARD16, CBLC, CCDC141, CCDC183, CCDC3, CCDC33, CCDC54, CCL13, CCN1, CCN2, CCR7, CCSAP, CD177, CD5L, CDA, CDH13, CDH15, CDH8, CEACAM19, CEACAM5, CEACAM8, CELSR1, CEP295NL, CEP72, CFAP221, CFAP263, CGA, CGB1, CGB2, CGB3, CGB5, CGB7, CGB8, CHRM2, CILP2, CLC, CLDN16, CLDN19, CLDN6, CLDN9, CLIC3, CLNK, CNTN5, CNTN6, COCH, COL17A1, COL4A4, COMP, CORO2A, CP, CPXM2, CRABP1, CRH, CRYBB1, CRYGN, CSF2RB, CST6, CTLA4, CTXN1, CX3CR1, CXCR6, CYBB, CYP11A1, CYP26A1, CYSRT1, DDIT4L, DEFA1, DEFA1B, DEFA3, DERL3, DIO2, DIO3, DIRAS1, DKK2, DNAH11, DNAJC22, DOK5, DPEP1, EBI3, EFHD1, EGLN3, EGR3, ELANE, ENG, ENO2, ENTPD2, EPO, ERC2, ERFL, ERLN, ERO1A, ERRFI1, F13A1, F2RL3, FAM107B, FAM167A, FAM178B, FANK1, FAT2, FBXL16, FBXO2, FCAR, FCER1G, FCRLB, FER1L5, FGF10, FGF22, FGF7, FIBCD1, FILIP1, FILIP1L, FLNB, FLT1, FN1, FPR1, FRMPD1, FSTL3, GABRB3, GALNT16, GAP43, GASK1B, GATA1, GATA5, GBA1, GGT5, GJB3, GLIS3, GLRX, GOLGA7B, GP6, GPER1, GPIHBP1, GPR146, GPR183, GPR21, GPR32, GPR34, GPR85, GPT2, GREM2, GRIK2, GUCA2A, GYS2, HACL2, HAPLN3, HBEGF, HCAR1, HCAR2, HCAR3, HES5, HEXB, HILPDA, HK2, HLA-DQA1, HLA-DQA2, HLA-DRB5, HOXB9, HPCAL1, HPGD, HPGDS, HPSE, HPSE2, HTRA1, HTRA4, IDO1, IER5L, IFNLR1, IGFBPL1, IGFL2, IGSF6, IL10, IL12RB2, IL17REL, IL1R2, IL1RAP, IL20RA, IL2RB, IL31RA, ILDR2, INHA, INHBA, INMT, ISLR2, ITGA5, ITGA8, ITIH3, IZUMO1, JPH4, KCNA7, KCND3, KCNIP3, KCNJ16, KCNJ5, KCNMA1, KCNQ5, KCNT1, KIF12, KIF17, KIF2A, KIF6, KL, KLF1, KRT14, KRT15, KRT17, KRT19, KRT34, KRT6A, KRT6B, KRT6C, KRTAP26-1, KYAT1, L1CAM, LAIR2, LEFTY2, LEP, LHB, LIMCH1, LIMD1, LOC105379561, LPL, LRRC1, LRRC4, LRRC74B, LRRN1, LRRN3, LRRTM2, LTF, LVRN, LY6D, LYN, LYPD3, MACC1, MACROH2A2, MALRD1, MAN1C1, MAP1LC3C, MATN2, MATN3, MCF2L, MEGF10, MFAP5, MGAT3, MICAL3, MISP, MLPH, MNMIP1, MPO, MS4A15, MTMR4, MTSS2, MUC1, MUC20, MYLK3, MYO15A, MYO1A, MYO7B, MYRF, NAV3, NCCRP1, NDRG1, NECAB1, NECTIN4, NEK11, NEURL1, NFASC, NIM1K, NKAIN4, NLRP10, NLRP2, NLRP7, NMUR1, NOG, NOS2, NOTUM, NPNT, NR2F1, NTF4, NTRK2, OBSCN, ODAPH, OGN, OLAH, OLFML3, OR2W3, OSM, OXGR1, P2RX2, P2RY12, PADI1, PADI4, PAM, PAPPA2, PCARE, PCED1B, PCOLCE, PDE4C, PDGFRA, PDLIM4, PDPN, PDZD7, PF4, PFKP, PGA3, PGA4, PGA5, PHYHIP, PI16, PIK3AP1, PIMREG, PKD1L2, PLA2G2F, PLA2G4A, PLAAT3, PLAC8, PLCH1, PLIN2, PLXNA4, PNCK, PPBP, PPL, PPP1R1C, PPP2R2C, PRG2, PRIMA1, PRKD1, PROCR, PROK1, PROK2, PRRX1, PRSS27, PRSS41, PRSS54, PRTFDC1, PSG11, PSG3, PSG9, PTGFR, PTGFRN, PTGS2, PTHLH, PTPRR, PTX3, QPCT, QSOX1, RAB25, RALYL, RAMP3, RARRES1, RASAL1, RASEF, RASGEF1A, RASGRF1, RASL10B, RASSF7, RDH13, REN, RFK, RFLNB, RIMKLA, RNASE11, RNF208, RNF222, RNF223, RNF224, RSPO1, RTL9, RTN4RL1, RTN4RL2, S100A1, S100A12, S100A14, S100A8, SAA1, SAA2, SACK1G, SASH1, SBSPON, SCARB1, SCGN, SCN11A, SCN4B, SCN7A, SCN9A, SCNN1G, SCUBE2, SELE, SEMA3D, SERPINA3, SERPINB7, SERPINE1, SFN, SFRP1, SFXN3, SH3BP5, SH3PXD2A, SHC3, SIGLEC6, SLAMF1, SLC12A8, SLC16A10, SLC16A3, SLC1A1, SLC1A6, SLC22A2, SLC22A3, SLC28A1, SLC28A2, SLC2A5, SLC35F2, SLC38A3, SLC45A3, SLC6A8, SLC7A1, SLC7A10, SLC9A3, SLC9A9, SLCO2A1, SLCO4A1, SLITRK6, SMIM5, SNAI1, SNCAIP, SOFU1, SPAG4, SPDYE10, SPDYE11, SPDYE13, SPDYE14, SPDYE15, SPDYE17, SPDYE8, SPON1, SPP1, SPTLC3, SPX, SRPX, SRRM3, SSC4D, ST6GAL2, ST8SIA6, STAC, STK32B, STPG3, STX1A, SULT1B1, SUSD4, SYDE1, SYPL2, SYT16, SYT3, SYT6, SYT8, TAS1R3, TBC1D26, TBC1D28, TCL1B, TENM4, TET3, TFPI, TGFB1, TGM1, THBS1, THEM5, THY1, TIMP4, TIPE3, TLR7, TMCC2, TMEM132B, TMEM132C, TMEM163, TMEM273, TMEM45A, TMEM91, TMT1B, TNFRSF11A, TNNI2, TNR, TPBG, TREM1, TREML2, TRIL, TRIM31, TRIM58, TRIM64, TRIM64B, TRIM71, TTC39A, TTLL8, TTYH1, TUBA4A, TUBA4B, TUBB1, UBD, UNC5CL, UPK1B, UPK2, UPK3B, UST, VANGL2, VASH2, VIT, VNN1, VSIG10L, VSIG4, VSTM2L, VTCN1, VTN, VWCE, WNT2, XCR1, YPEL4, ZNF114, ZNF385B
